Paper: PMC12453585 (part 5 of 5)
Gene lists read by software from the paper's tables and supplementary files (Rummagene). Names were converted to human gene symbols, whatever the organism studied; row order is not kept.

Column: elife-96713-supp5.xlsx-DEGAS_comp-Unnamed_3
Genes (1598): VAMP2, TBC1D20, CDR2, ICE1, NAPG, SQSTM1, RBM42, MAP2K4, MSL2, DUSP16, KANSL3, TRAK1, ACAP2, EIF2B4, CEBPG, LARP1B, UBE2D1, PLCXD3, ARHGAP12, CPQ, ACTR1B, SPG11, PRKDC, PTP4A1, B4GALT1, UBR3, GOLPH3L, PRKAR2A, KMT5B, ZC3H14, NIBAN2, CGGBP1, IFNGR1, ASCC1, PSMD12, RBMX2, COTL1, MKKS, CYLD, FBXO21, RAB2B, RBBP5, SUB1, SECISBP2L, TOPORS, CDK6, BCAS2, MAP2K1, CSTF3, CD47, CD99L2, HOMER2, SAFB2, ZNHIT3, GLIS2, THRA, RPP25L, EIF2S2, UBE2N, LARP4B, GTF2H1, HSBP1, BABAM1, LRRC41, NOP58, PJA1, GNA13, FBXW2, WIPF2, FEM1B, YIF1A, ZNRF1, TIPRL, GSTO2, SUPT5H, SENP5, ARMC1, PCMTD1, GOLT1B, POLR2A, IFT25, ATG5, PELO, SMIM29, RAF1, TMEM9B, CHMP4B, PON2, SRP54, DMTN, RBCK1, HPN, LMAN1, ABAT, XIAP, GBE1, TUT7, TMX1, EIF3A, CTR9, CLTB, HSP90B1, CUL1, MYL6, THRAP3, GID8, PCGF2, CLDND1, ROMO1, CANX, SEC63, LMAN2, CASP2, TBC1D10B, TNIK, FAM162A, YIPF1, BRMS1, CDKN1B, SNCB, ERN1, EMC8, PPM1G, BPNT2, SS18L2, ZNF3, GUK1, DNAJC3, WEE1, SLC37A4, TSPYL4, ATPAF1, BBIP1, FUBP3, NUP153, FBXO7, ZC3H15, ZYX, FOXJ3, TMEM65, DEGS1, SLTM, HBP1, ABHD18, DNAJA2, HGSNAT, IGF2, KIF1A, CCDC117, TBCA, CMPK1, SAMD8, ZNF12, SYVN1, FBXO42, SLC31A1, CPEB4, PLP2, MIDEAS, CLCN3, UFD1, PPP1R2, EIF1AD, MAVS, GLUL, HLTF, SMNDC1, ESYT2, YY1AP1, UBAC2, TIMM9, TMEM127, TSFM, PAIP2, SRRM1, DERL2, ZCCHC7, ANKRA2, BORCS7, CHST9, MEIS2, CACNA1A, LRP5, PPM1B, ESYT1, AHCYL1, MAP9, FAM114A2, MAP4K4, TMEM141, KIF13A, WDR48, NPLOC4, RREB1, MAP4K5, FXYD2, UBA6, GCK, SRPRB, RBFOX2, METRN, DEK, SKIL, LTA4H, TMEM38B, MIB1, POLR3GL, GOLGA3, DECR1, MTIF2, MBD1, ANKRD13A, MICOS10, EPN2, GPBP1L1, HECTD4, CIAPIN1, OSER1, CNIH4, ZNF292, SNX14, PIH1D1, DNAJA3, ABHD10, SRSF7, DMTF1, PPP2CA, AEBP2, NET1, MIGA1, PPP1CB, TRIM23, SYNCRIP, CDC42EP3, PTPN3, MOSPD2, YTHDF3, CDK13, DISP3, COPS4, RGS2, SSU72, CARMIL1, HERC1, DUSP26, DHX8, SLC48A1, NDFIP1, LTN1, ESRP1, IL10RB, SUSD6, LLPH, RRAGA, MBP, YKT6, MZT2A, MAGED1, TMED8, ZFC3H1, RUNX1T1, MAFG, LSM4, ITGB3BP, ELAVL1, CBX5, ZBTB10, HNRNPM, VPS26C, POLR1D, COPS3, SEC13, ZNF264, NEBL, ZNF84, FBXL3, SNRPD3, INSIG1, NPRL2, ZBTB21, TRIM28, FNBP1L, SOS1, ATP6V1E2, CLIP1, HSPE1, RAD23A, SCAMP2, ANO5, CHST8, DYNC1I2, GSS, MORC3, TMX2, EXTL3, PRKAA1, ZNF106, CBX7, SGCB, FOXN3, HPRT1, SETD3, SYT14, TBC1D9, MRFAP1L1, RUFY2, EEF2, UBE2E1, MAGT1, TMEM263, EBAG9, TMEM126B, PDXDC1, SRA1, DTWD1, CAPRIN1, TMEM125, KLHL24, ARL8B, DST, LAMP2, ASNS, BLTP1, CCT8, PI4KB, SLC3A2, MRPL32, SEC14L1, JMJD6, NLK, NRBF2, MKRN1, TUSC3, BSN, DNAL1, ACBD3, PPP1R15B, YARS1, JOSD1, MLH1, MAP3K13, AP3S2, CMIP, RTL8A, CPEB3, RBBP6, MAPK1, HIGD2A, NSUN2, ZMAT2, SSRP1, TBC1D15, USP34, XPR1, DBI, NAXD, STRN4, PPA2, AKIRIN2, ZNF654, TSTD1, FBXO38, FGFR1OP2, VBP1, NXF1, NOL8, DRG1, SUCLG2, CFAP68, CPT1A, RAB3IP, RBM3, POR, THAP5, GPRASP1, EIF4G2, GRB10, RPL21, EAPP, RIOK2, SH3GLB1, LRRC42, SLAIN2, FXYD6, ZRANB2, FAM222A, POGLUT1, SIGMAR1, AAAS, CHMP5, LEMD2, DHX36, PAX6, NGLY1, ZFAND2A, PHF5A, HIPK1, COMMD9, SYT4, NR1D1, STRN3, PEBP1, DNPEP, TNFRSF12A, ACACA, GOLGA5, SETX, XRN1, EPB41L1, ZNF644, GPBP1, CNOT9, LSM8, DDIT3, STAT1, KIFAP3, NEK1, CELF3, WDR13, TSEN34, NTPCR, C9orf72, CNST, CALM1, ADPRS, GCGR, STX8, LEPROTL1, KBTBD2, HACD3, TUFT1, PFDN4, TAF3, EEA1, AHI1, AP1S2, GPAT4, CHD9, RCC1L, TRA2B, METTL14, TPP2, TSC22D2, FAU, CUL5, ZNHIT1, PPP1R3E, ZNF664, MBD2, VPS26A, NDUFAF2, PLXNA3, BTF3L4, DNAJC10, PAPSS1, DPH3, SEC61A1, MAD2L1BP, ING3, BRD8, SLC35F6, PAK2, MARCKS, SF3A1, TKT, TENT2, TUBB4B, SORBS2, MAPK6, NNT, TVP23B, GPHN, DYNC1LI1, RER1, HNRNPDL, MARCHF8, NAMPT, VPS37C, ARL15, SNX2, PIN1, ANKRD12, ASRGL1, STRAP, GOLGA4, GOLM2, LIX1L, SMC3, VMA22, ZNF146, TM2D1, ZBTB25, FXR2, CSNK2A2, OFD1, UBE2G2, DNAJC12, PCGF3, SLK, FNBP4, TOMM20, IK, NUCKS1, ARF1, PPIB, KAT6B, ZFP91, GDI2, RPRD1A, TMF1, PPP1R9A, LCORL, PPP1R15A, CEP95, SGCE, DCTN3, VPS25, DYRK2, TRIM8, TARDBP, CSGALNACT2, EHBP1, NUS1, GSE1, HNRNPL, NEU1, ZNF622, LYSMD2, SPCS2, C2CD5, ATP6V1D, TMEM70, MED4, RBM5, CLK1, HMGCL, SLC33A1, ZNF562, TOP1, LRIF1, VEZT, DCTN1, SLC44A1, SBNO1, HEATR5B, SOD1, CNIH1, IRF2BP2, ATXN10, ARPP19, STARD7, RSL24D1, LRRFIP2, LDHB, KCNK1, RORA, NDFIP2, ANXA2, TMEM11, ANKRD10, FBXL17, CD55, SRSF8, VAV2, AGPAT3, GCLC, ZFAND1, PATJ, EIF2D, RNF187, PRXL2A, PIK3C2A, ENDOD1, ARHGAP1, BCCIP, FRA10AC1, TRA2A, RB1CC1, STAU1, ITGB1, ARID2, DHX40, METTL16, DNAJC8, MPV17L2, IRF2BPL, CNPPD1, MAP4K3, BCL9, ZNF568, SLC11A2, CEBPZ, ERGIC2, PAWR, LTAP1, STX12, MT1E, UBE2B, IGFBP7, RPIA, GCC1, KHDC4, KIF2A, ZBTB43, SLC25A46, KCNMB2, TRAPPC12, SRF, SCYL2, LSM14A, PRXL2C, LRRFIP1, CRCP, C11orf68, MXRA7, UCK2, PARM1, BAZ2B, MCFD2, NCK1, PMF1, SETD2, TMEM132A, ELOC, RAB33B, SYNJ2, HMGCR, DCAF5, UBALD1, INSR, FCGRT, RPRD2, KLHDC3, NIPAL3, SNX9, KCMF1, CRK, GALNT11, PALS1, ZNF639, C15orf61, SEC24A, UNC119B, HECA, ALG5, MGAT4A, YIPF3, TENT5A, CASC3, PPP4R2, SCOC, BET1L, TRIM26, FASTK, PDX1, CS, PNRC2, CPEB1, TRIP11, KEAP1, MAPKAP1, PUM1, SAE1, ARHGAP5, LTV1, GOLGB1, GDF15, PPP2R5C, XPOT, RRAGC, ACVR1, TNFRSF11A, CMTM8, MAP1LC3B, RHBDD2, NADK2, EPM2AIP1, NAPA, GEM, NUFIP2, GABPB1, B3GALT6, TLK1, RPF2, PLEKHO1, RNPS1, MAN1A2, GTF2E2, LARP1, MYDGF, TNPO1, UCN3, CCDC174, GSTP1, SFSWAP, ANAPC7, TFG, WASL, TRAFD1, SCCPDH, HNRNPH1, RPS23, PKIB, PBRM1, LPIN1, ATF2, CPSF6, TMEM50B, PDE8A, ZMYM4, GNAO1, AZIN1, DMKN, PSME4, TMEM192, PPP3CA, CCT3, YRDC, EPRS1, MTMR6, RNH1, MAN1B1, ACSL3, PPDPF, COX15, WDR45B, MAPRE3, PXK, CEP350, MDC1, ELOVL1, ELF1, TIMMDC1, EIF2B2, DVL3, RNMT, UPF2, P4HTM, AASDHPPT, ANKRD65, PTMS, SPINT2, PRDM2, CYB5B, PBX1, NKIRAS1, BUD23, PEF1, MMS19, ACIN1, PCNA, HNRNPA3, FAM20B, DCP1A, CDS2, LSG1, MRPS16, C5orf15, TAF15, BACH1, PSIP1, NUDT16L1, PSMD7, NT5C3B, TBC1D23, PLCB4, GRK3, CDKN1A, GCFC2, NAA15, ATP1B3, KLHL21, ZNF766, DSTYK, CCDC88A, MID1IP1, DLG4, ITSN2, SRSF4, PSMD6, PTEN, DARS1, QDPR, ACACB, DZIP3, TTC1, BAZ1B, UCHL5, MTDH, MINDY2, TNRC6A, BMERB1, TRIB3, ATP8A1, LETMD1, SORT1, NBEAL1, ADSS2, GPI, NUBP2, RPA2, SSTR3, LYSMD3, MTURN, SERGEF, TMEM37, ZNF326, USP8, SCN3B, RBM23, CAMK2N1, MLH3, APPL2, TBC1D4, PARK7, PPP4R3B, M6PR, PSMF1, CNTN1, MSMO1, BAG3, AIMP1, FEM1C, CBY1, EIF3J, RPL9, DDX50, SYT13, ARK2N, MTMR4, APOL2, RGS9, H2AZ2, LRRC47, GGPS1, RNF145, USP14, SLC25A36, ASPH, NIPBL, SRSF1, ODR4, STAG2, JADE2, MARK3, CHID1, RBM15B, CFLAR, SNRPF, AAMP, PHACTR2, ZFR, COX4I1, LRRC1, DDX3X, TMEM205, MPHOSPH10, RLIM, HSPA9, LARP4, CHD1, WAC, COG3, ROCK2, PDCD6IP, SESN2, WDR59, AP3B1, PEPD, UBE2D2, LLGL2, BRI3, ELP1, GPATCH2L, TCEA1, OTULINL, SSH2, ZCCHC3, ATF4, FERMT2, NBR1, ZNF76, ALG2, KIF21A, SMG1, MATR3, P4HA2, MED19, GCLM, TTC14, HNRNPA0, RUFY3, BHLHE41, SNX29, MZT1, DUSP4, PTBP3, NCBP2AS2, SLC41A2, TERF2, BRIX1, TMEM200A, FAM120AOS, ERRFI1, PPP1R37, UBE4B, MAP2K3, FNIP1, MARCHF6, MRPL55, PPWD1, WTAP, TRAPPC13, TM9SF3, PIKFYVE, SP3, ARHGAP44, MRS2, AP1B1, NDUFB8, BCAR1, LRBA, CCND2, IFT46, CACNA1C, ISG20L2, ZFAND5, HIVEP2, RELA, GGA1, ABR, PPP3R1, SERPINB1, GFOD2, HLF, CCDC47, CCNB1IP1, SAT1, PPP2R5E, EAF1, CASR, CBX3, ZZZ3, EMC3, RAP2B, ATP2A2, EFCAB14, CEMIP2, SLC36A4, MRPS5, SP1, USP12, IGF1R, HDAC3, BAZ2A, TMED4, DDAH2, AVL9, IRS2, CYTH2, USP38, ZDHHC14, MYH9, GPD2, PDS5A, CRYZL1, SUSD1, GNG7, AAK1, SYAP1, CKAP4, PITPNC1, EIF2S1, KPNA2, TRAPPC4, TMTC3, REEP5, DHCR7, MSANTD4, SPPL3, COQ10B, ERGIC1, PCNT, WDR43, DCAF16, SIK2, CKS1B, KLF7, C6orf62, SELENOI, DCAKD, CAPZA1, TMCO1, SRP68, EIF3E, ACTR3, RAB39B, CSNK1G1, EDEM3, ICE2, MEF2D, ITPRID2, RHOT1, ZBTB41, G3BP1, STIM1, EIF6, ZZEF1, AP5M1, GOLIM4, GOT1, COX19, BNIP2, LURAP1L, OGFOD1, SLC40A1, GPR108, SIPA1L2, ANKRD11, SETD7, KCTD20, SLC35A2, CALR, EXOSC7, GNPDA1, NBDY, ANKIB1, SEC24D, PHKG2, ATL3, SPIN1, ZNF791, TULP3, CNOT6L, C14orf119, IQCB1, NCALD, SERPINB6, APOOL, RAB22A, ARFIP2, DNTTIP2, MRPS30, PRMT1, MTO1, SMARCC1, TSR2, DHDDS, FAM107B, VCL, KCNJ6, FNTB, RAB5B, GNL3, TBCB, TRAM1, IFRD1, RC3H1, GSTM3, MFHAS1, PAN3, TMED6, PRKAG2, TAF12, EID1, EEIG1, PNN, EMD, PTPN11, PCF11, KLHL42, TACC1, LRRC8B, WLS, RAB11FIP5, RNF149, CREBL2, C1orf174, COG6, SLC25A1, RACK1, NAPB, HNRNPK, SLMAP, EXOSC8, ENPP5, AKAP9, SMG7, SH3BGRL, RSRC1, SPATS2, MCM7, PSMC6, KDM2A, MKNK2, AGFG1, NDUFA11, VAPA, FAM222B, TRIM4, LRRC58, NONO, SMAP1, KRCC1, RAB18, TUBB, GTPBP1, SRSF5, SCG5, PTMA, RC3H2, MED28, POLR2M, GLRB, ACTR1A, YTHDC1, RASSF5, ABT1, KIAA0232, MOAP1, TUBE1, SRSF6, BZW1, TMEM242, DCTN5, PSMG3, PLSCR1, OSBP, CHD2, CLCN4, PABPC4, RPS21, PCGF1, DDX46, USP36, CARS1, SLC4A1AP, PTP4A2, PGGT1B, RBM27, NUDT9, DUSP11, NSMCE3, PHF20L1, YDJC, PNPT1, YTHDF2, VIRMA, NUP58, SMIM15, RSRC2, LMTK2, YIPF6, EXOSC1, RNF5, ZNF550, PGM3, PRRC2C, RHEB, NDUFS5, PPIL4, SF3B3, PCK2, RGS7, BCL2L1, EIF3M, LDLRAP1, NAA50, CLIP4, UPP1, CPSF7, MOB1A, SEC23IP, AP1S1, MARF1, MAP1B, NOLC1, DNAJC15, UFC1, BLOC1S2, SSTR2, MYH10, RAD17, CIAO2A, TMEM209, SUDS3, RICTOR, TUBG2, COPZ1, RABGGTB, BLZF1, TTC7B, PHLDB2, WRNIP1, PNPLA8, MED10, WASHC4, TM2D2, TLK2, PRNP, PPP1R12A, WFS1, HDGF, SLC7A8, BAZ1A, KPNA5, EIF3F, SLC6A17, ALKBH5, RHOA, SEPTIN11, AP1G1, B2M, FBXO9, KRAS, GTF2A1, PRPF40A, ID4, CBX4, EIF4H, AFG3L2, STK40, CCDC82, LSM10, FAM204A, SLC23A2, BIRC6, C19orf53, AP1M2, PRDX5, GOLGA2, COPB2, FAM168B, RTCA, PEX19, VPS41, FBXO17, SLC71A1, ATRNL1, MRPS12, LRP11, CAMTA2, TRNT1, IDH2, ILRUN, CHMP3, TOGARAM1, COMTD1, S100PBP, TBL2, EIF3B, GPAA1, PREPL, LMO7, MALSU1, HM13, GNAI3, CUTA, DDX18, KMT2C, UBAP1, GDI1, ZNF165, UTP11, APBB2, STRBP, PLGRKT, IBTK, PUM2, TFRC, NDRG3, SAV1, CCNG2, SPG21, CREB3L2, USP7, BLTP3B, GLOD4, ITCH, CDK7, ADRM1, RPAP2, FIBP, FBXW11, ARPC4, SPAG16, NUDT21, COG2, ANKMY2, FDFT1, PRDM4, MTPAP, PPHLN1, HSP90AA1, SF3A3, SMC1A, PBDC1, ARF6, SLC30A9, SPIDR, ZNF506, IAH1, SPIRE1, EIF4G3, TSNAX, UBL7, SRSF11, TPM4, TMEM248, MDM2, ISCU, CNP, SPINK1, DDX10, NDUFB5, ECHDC1, SDHD, CISD1, DUSP8, SRSF3, MSANTD3, ECHS1, NIFK, PLAA, RRAS2, PRP4K, DDI2, ENPP2, MGAT1, ABCF1, HNRNPUL2, PEA15, SCRN1, IPO7, BAG5, XPO1, STXBP3, AAR2, ZNF573, NRBP1, MT1X, HNRNPUL1, SET, RCAN2, STARD3NL, YTHDF1, BCLAF1, TSPYL2, MT-ATP6, AGO2, LAPTM4A, AAGAB, GRPEL2, PRPSAP1, MRPL10, ZNF426, NELFCD, CIROZ, DNAJC25, SNX17, C11orf58, VAMP4, TRMT6, PPP2R1B, C2orf68, NPTN, RAB3GAP1, CRTC2, PTK7, SLU7, PMPCB, CEBPB, TCEAL4, PDLIM5, AIFM1, AP2A2, SSBP2, WDR5, GATAD2B, FOXP1, PDRG1, TBC1D5, GIT1, RNF34, PTCD3, ZNF397, MTHFD2, RBM39, GTF3C3, RNF146, IRF2, MED13, IVD, HMOX1, MORF4L2, TMED7, PTGR1, TES, SAMD4B, PTGES3, MAEA, ABLIM1, DDX17, CUEDC2, RTN1, IFT22, ETV1, LCLAT1, SRI, NRSN2, TRIM27, VPS53, CORO1C, DYNLL2, TMEM39A, VTA1, POLR2G, PGRMC1, AMFR, NR1D2, VAT1L, SMIM14, RBM6, HSPH1, RPS6KA3, RAP2C, ZCCHC8, RFC1, COXFA4, HAPSTR1, ELOA, UBE2J2, CAND1, SMIM10L1, NOAZFP, GRINA, GALNT1, TNRC6B, CYB561, MAPT, TOMM70, GOSR1, RASGEF1B, GLRX, COASY, HSPA13, SSR4, NAGK, CDC42, CEP41, WDFY1, TAF13, EHD1, PACSIN2, GTF2B, TERF2IP, WDR25, COX7A2, NUDT5, DDX6, BEX1, KLHL28, RPS6KB1, TMEM256, SNRPB, FMN2, ZNF24, HELZ, JMY, PPIP5K2, EFR3A, CD44, ASPHD1, CCT6A, HNRNPH3, TCTN3, CDC27, SEL1L, TIPARP, RAB25, ARHGEF3, DDX42, PIGX, FNDC3B, PRPF38A, APH1B, MUL1, STIP1, ATF7, PWP1, ENAH, FAM177A1, FLII, SUCO, MIS12, CLDN7, OTUD7B, ZNF385D, SVIP, CLOCK, GADD45A, ALDOA, CSNK1A1, PPIG, LCMT1, PIP4P2, SGPL1, NCKAP1, C1orf52, KPNA1, TSG101, PPM1E, PFKM, RPL22L1, RPL24, PATL1, RAB5A, SPTY2D1, ANAPC5, CHMP2B, TMEM167A, RO60, NOVA1, GFPT1, STK17A, MTFR1L, VPS35, ARID1B, SNRPB2, TRAPPC2L, CSNK2B, IRF6, FAM219A, NUMB, OGDHL, CEBPZOS, RSL1D1, YWHAG, NDUFC2, RIOK3, GPATCH8, RBM22, HIF1AN, C8orf33, CMC2, EIF1B, CHP1, CELF4, EXOC2, TADA2A, CDH22, AGAP3, SWAP70, DNALI1, GAN, TTC39A, LGALS8, CCDC167, PRPF39, NGDN, EPHX2, WAPL, BLCAP, MIER1, ARL5A, RAD23B, RPL13, NKTR, SELENOK, NEDD8, YY1, SLC35A4, ATG3, CSRNP3, RARS1, MOSMO, CWC25, MAX, SPART, MYSM1, PCBP2, FAM167A, SSBP3, MRPL49, SLF2, CLGN, TMEM9, HMGCS1, OSGIN2, TUBA1A, DENND4C, RIPPLY2, TOMM34, ARL6IP1, TINF2, NRXN1, TP53INP2, BAIAP2

Column: elife-96713-supp5.xlsx-DEGAS_comp-Unnamed_5
Genes (1089): ADCYAP1, CDK2AP2, PAFAH1B2, MTCH1, STMN3, PFKL, SND1, CD276, ARF3, MIEF1, MCTP2, PTPRS, SART3, SNRPC, CHURC1, TM7SF3, EIF1AY, ST3GAL6, FSTL4, SF3B2, PPP2R2A, RGS16, MLLT6, SLC6A6, ZNF121, ATP1A1, SLC9D1, PAPSS2, C2CD4B, PLEKHB2, COPG1, TMEM176A, TSSC4, MACO1, FTL, TOMM7, ELAPOR1, MT-ND1, UQCRQ, C5orf24, PPP1R1A, PLXNB2, CCNI, MED6, CDIPT, ACTB, MRPL2, PGK1, ANP32A, PIN4, CHN1, ETS1, SOD2, FICD, LRP10, SESN1, PGM2L1, SUSD4, DAD1, CD81, CTSB, RIMBP2, CD151, SOCS1, SELENOS, MT-CO2, FAM120A, CCT7, RAB14, SLC30A7, SCG3, BRD2, RPS4Y1, RAP1A, DDX1, SPCS1, RPL32, TPT1, TPM3, MARK1, ITGA3, MAPK1IP1L, DAZAP1, ZC3H11A, RRN3, TMEM59, RPL6, RAB6A, MDH1, ISL1, MTFR1, AGT, COMMD10, CMAS, ERGIC3, HNRNPC, RGS4, ANP32E, VKORC1, CALM3, LSM5, KLF6, TM2D3, CST3, SNX27, PGD, GCH1, SCAMP3, C9orf78, KCNK3, SPCS3, FAR1, ZBTB4, EPB41L3, ADA2, RPS19BP1, RHOBTB3, MRFAP1, LMO1, CITED2, RPL12, PDHA1, POMP, ZMYND11, EPCAM, UQCC5, ATP6V0A1, UBE2V2, SMDT1, MRPL20, AHDC1, ODC1, SUMO3, PSMD10, CERK, TSHZ2, PCLO, ARID5B, CAMK2B, ABHD3, APOL6, SSR3, CCNG1, CCT5, TPP1, SLC29A1, SEZ6L2, GSTA4, KMT2A, GPD1L, GNB5, TIMM8B, GAREM1, MGST2, MATCAP1, HNRNPAB, C1QL1, B4GALT2, BACE2, ALDH1A1, TSPAN9, RPL22, LTBP3, RPS4X, RPL37, ATP9A, PRSS22, SKIC3, ANAPC11, UBA3, PRSS23, RPS14, AOPEP, AKT1, RPS15A, JUND, ARLN, DTX3, ILF2, CLDN12, SST, RIMS2, GLRX5, OCIAD2, ATF3, NENF, RPL38, CFDP1, ALPK3, GM2A, PSAP, C1D, SIL1, DPM2, SMOC1, PHPT1, RAP1GAP2, PRDX1, GHITM, DNAJB1, PRRC2A, NDUFA1, IDI1, PLA2G4C, CLSTN1, BEX3, TSPAN2, COX11, EEF1B2, PCP4, USP11, MBOAT7, PKM, ATP2A3, UNC5B, AEN, BCL7B, UTRN, ATP5F1E, BROX, ANXA11, HSPB1, HSPA8, JTB, DHRS2, PDIA4, UBA1, FYN, MRPL18, GCG, CTNND1, BMP5, UBFD1, NECTIN2, TTC8, SEC11A, MRPS21, CTRB2, TMEM14C, NDRG1, CDC42EP4, IL20RA, C1QBP, MDK, NECTIN3, SLC39A1, RGL1, SEPTIN7, TTR, MYO6, SEC61G, DNAJB4, ACADVL, SMPD1, RPL13A, TSPAN3, CEBPD, LDHA, DUSP5, PAN2, RAB7A, EVI5, YPEL3, NDUFA13, SNX12, NR3C1, IFI27L1, TCERG1L, DEPP1, INHBA, GALNT2, KIF5B, EIF2S3, ATP5MG, ZNF706, SOCS6, IDH1, HDAC9, PRSS1, TARS1, DYNLRB1, RB1, LSAMP, GJD2, PSMB1, FOXP4, SH3BGRL3, ATP5MC3, PERP, ABCD3, MOB1B, CELA3A, PSMA5, DIP2C, IQSEC1, ATP6AP1, RTCB, HIF1A, MARCHF7, GPX3, PLK2, OGT, RMND5A, RPH3AL, KLC1, TMEM106B, PCGF5, KIAA1191, RETREG1, RNF4, CHGA, FBL, NR0B1, SRPRA, NPTX2, PTK2, FNIP2, HEXA, PRDX3, ARG2, PRKACB, NEO1, PLD3, ZNF91, SYT17, EIF4G1, DDX3Y, PFN1, NDUFAF3, DPAGT1, HLA-A, CHTF8, HSPD1, PKD2, PTPRN, TMEM41B, RPL19, HLA-E, DYNLL1, SNRPN, TXNL1, SDF2L1, MAP3K5, TPI1, CNBP, RAB10, IAPP, SIPA1L3, PTGS2, DGCR2, ANAPC16, VDAC1, CRIP2, SNRPG, TSPAN13, SMCO4, APMAP, SGSM3, APLP2, DUT, RHOG, ALDH18A1, PEMT, RPS25, TALDO1, GNL1, SYNGR4, JUN, LRPAP1, NUP210, TBL1XR1, PHIP, RPS6, TMEM33, REEP3, CDKN1C, HMGN1, GRB2, RRM2B, EI24, NOL4, GRAMD2B, SLC25A34, RPL7, YWHAZ, SLC25A3, OST4, UBE2I, PRUNE2, TRMT112, RPL37A, CHRAC1, SCARB2, CSNK2A1, PIP4K2C, PFDN2, TMEM230, SNU13, ERO1A, MAN1A1, SEC11C, RPS17, IDS, CXXC5, ATP5PF, SUCLA2, SACM1L, KCNJ11, RAN, PHYH, SLC7A2, COX6C, GPR107, AMPD2, UBE2D3, YPEL2, VWA5A, GABARAPL1, GOSR2, PCDH17, BOLA3, MT-ND6, CPB1, PCNP, SCFD1, ATP2C1, ATP5PD, DNAH5, SF1, IARS1, RPL35, SEC61B, TCEA2, MT-ND5, DNAJB11, PITPNA, CCDC6, AK3, SLC25A5, SDHAF2, CADM1, SH3PXD2A, TCP1, RPSA, ZNF579, PITHD1, NANS, EIF4B, UQCC2, S100A11, RAP1GDS1, RARA, ECEL1, MTRFR, DDR1, ID1, VOPP1, SYNPO, SCP2, GRIA3, RTL8C, GPRASP2, TAF9B, TBC1D22A, SAFB, RPL14, ENY2, MED24, ADGRG1, MLIP, MAN2A1, RNF167, IFI6, KIF5A, NPAS2, P4HB, SHROOM1, PPIL1, SPSB1, SULF2, NARS1, CDV3, PDK4, HSPA1A, THBD, CLDN4, GRPEL1, PLOD2, TIMM17A, ARPC5, LAPTM4B, RPL36AL, RNF128, GRN, CLSTN3, RPL28, BCKDK, ARF4, PSENEN, MPP1, ANXA6, CIAO2B, STEAP3, PSMB2, PSD, GLCCI1, RPS27L, RFK, ACLY, NOP10, PLBD2, TMSB4X, RAB11B, AP2B1, UBE2J1, EIF1, RPS13, CDC42SE2, CHGB, CETN2, ANAPC13, LMCD1, NKX6-1, ZNF395, TXNRD1, RETREG2, ERH, MSI2, SHB, ADAMTSL2, SOCS2, GNAS, TWF2, TCF4, RPS3, MAPRE1, MT-ND4L, TMEM163, HLA-C, NEURL1, SEC23B, DNAJA1, MOB4, B3GNT5, SERF2, NCAM1, C6orf136, LAMTOR1, NEUROD1, GNS, CBR4, SNRNP27, GRM4, VAMP3, PTTG1IP, BSPRY, PIM2, LGALS3BP, PSMA3, RDH10, APLP1, PLEKHA6, RRAGD, RPL3, BIRC2, VLDLR, MED21, STAT3, HSP90AB1, MTUS1, SLC30A8, UNC5CL, CERS6, AK4, ARCN1, NPC2, IGFBP5, SOX4, SLC38A2, TCAIM, RPLP0, SRP14, SHISAL1, FARSB, DAP, BLOC1S3, AMPD3, ATP6V1F, RPL18, MLXIP, GPRC5C, SUGT1, DGUOK, ZNF451, DHRS7B, PTP4A3, BET1, TGM2, PARL, ACAA2, SRP19, SLC39A14, POMC, CRTC3, TUBB2B, MRPS23, NUB1, TRIB1, RPL4, RALGDS, C8orf76, NSFL1C, MIDN, TMEM176B, EDEM1, NDUFB9, MXI1, CYB5A, CAPS, HILPDA, ATRAID, PIM3, RNF7, EPAS1, WNT4, CCDC28A, H2AZ1, CTSZ, TNFRSF21, ASNSD1, OBSL1, RPL10, NDUFA6, TMEM238, CNRIP1, CD59, PSMB5, CAMK2D, COL27A1, SLC22A17, NAV1, HDAC2, ABCC8, SERP1, SEMA4B, NRCAM, CSTB, PSMD11, RNF6, GOLM1, TMEM64, TMEM60, RFX6, CALCOCO2, VWDE, PNISR, QSOX1, MYO3A, TIMM10B, VEGFA, RPS12, RNF14, RPL31, ANXA7, SLC4A7, HERPUD2, KRT8, RAB1A, OLFM2, OSTC, YBX1, PPA1, MYO1D, BTG1, METTL5, PNRC1, TMEM258, NBAS, PRKAG1, KDELR2, PDZD8, TSC22D1, EMC7, PSMB3, CHCHD2, NUPR2, NOP16, CFAP97, EMC4, MAP1A, MAP1LC3A, ABHD14B, IL6R, ELF3, PRCP, METTL25B, SOCS3, SYNE2, PFKFB2, PLXNA2, SLC39A6, DPM3, RPS9, MSL1, MRPL34, TSPAN1, HSD17B12, GORASP2, PTPRF, RPS27, TAOK1, COX14, COA1, AGPAT2, DSP, PREB, PKIA, TRIR, EXOSC6, YIPF5, MAPK3, PRRC1, SCG2, SLC25A39, MRPL33, MT-ND4, ACVR1B, MPV17, NOL3, SDE2, IGFBP3, C12orf57, SDC4, SPTBN1, DDX5, CLINT1, MDH2, RPS20, SLC7A5, P4HA1, LDOC1, ATF6, PCMTD2, VGF, GAD2, RPS19, RALA, DDX21, HLA-B, FYTTD1, UFM1, ST14, SLC29A4, DAP3, EIF3G, CLN5, TAX1BP1, ENOPH1, PBXIP1, RASGRF1, TFF3, FFAR1, STX3, ATP6V1A, VCP, CAPZB, PPL, TMED9, RPS3A, LSR, MLF2, HSPA1B, GMPPA, JUNB, RNF181, FARSA, RPS2, PRSS2, ATP6V0E1, ST8SIA3, SORL1, TNS3, TMEM14A, UBE2A, SLC45A3, MLXIPL, RPL7A, NAXE, DDOST, SBDS, SATB1, SLC39A9, LUC7L2, ABHD12, CFL1, RRP15, TUBA4A, MACROH2A1, RPS27A, TXN, COX7B, SLC7A1, SNX3, UBA2, GPX4, SARAF, CTSD, NIPSNAP2, PAK3, IGFBP4, ENO2, RTN4, TMED10, ABL1, SNX5, SHISA5, RXRB, DYRK1A, DDIT4, MSN, LDLR, SMARCD3, CMTM6, PSMA7, UBE4A, RASD1, SMARCA2, CIB1, CLDN3, P3H3, UGDH, GRAMD1A, HSD17B10, EIF5A, CCNY, RPS7, PRR13, ATP5ME, NEFM, CD14, DHRS3, CHD7, DDX24, RAC1, ETV5, TNPO2, REG1B, NUCB2, ZFP36, CPD, C2CD4A, GADD45G, STAMBP, FGFR1, MXD1, ITFG1, CHPF, RASSF4, USP22, RPL39, TIMM23, PSMD8, TM9SF2, KRT10, PALLD, CDIP1, HSPA5, PAM, CDH1, GAA, CALY, PLPPR2, TMUB2, MRPS33, ITGAV, FTH1, AFDN, ATP5MK, CPNE1, SNAPC3, ELAVL4, BNIP3, THOC7, ARL4D, MANF, MAN1C1, LITAF, RPL35A, CAP1, PPT1, RABAC1, ELMO2, UBA52, HMOX2, ARHGEF12, RPL5, FBXO22, EDN3, PRPS1, PCSK2, TMCC1, GALNT10, TMC4, PTPN18, SCN1B, PPM1H, FOXK1, PNMA1, RPL34, APEX1, TMEM109, MZT2B, SIX3, NF1, ENO1, RPL30, TNS1, CHD1L, PDCD6, NUAK1, B4GALT3, FRYL, NPDC1, DHRS7, NECAP1, TCF25, SCGN, ZDHHC2, RIN2, SFTPA1, COX7A2L, PPM1K, FOS, MRPL51, COX17, DLK1, TRIM9, IL13RA1, GSTO1, MPC1, PSMD13, CNDP2, STX16, HERPUD1, CABP7, RPS18, WBP2, WDFY2, NAP1L5, COX7C, IL6ST, VPS29, ABL2, PER2, CCT4, DCAF13, ALCAM, VWA1, RPL10A, SYT7, DNAJB9, SREBF1, EIF5, NUCB1, PJA2, PDIA6, CDK5R2, EIF3I, MYOM1, UBE2G1, GSN, COPS2, SAR1A, TPPP3, SRP72, ATP6V0D1, RBP4, SERBP1, ECE1, DPP6, COPRS, STXBP1, SYT11, SPP1, POLR2K, PCYOX1, ARFGAP3, SKIC8, SEZ6L, MT-ATP8, CISD2, ZNF428, KCNH2, ITPK1, PCSK1, MACF1, PSD3, RPLP1, RBM10, TUBGCP2, TATDN3, AMZ2, SGMS2, PABPC1, PRKCD, KLF13, SEC22B, APP, MAFB, CYCS, IL17RC, ARFGEF3, BTBD10, CALCOCO1, SNAP25, STMN2, ZSWIM7, OAZ1, DR1, BHLHE40, RPL41, CCDC92, SLC43A2, REG1A, ATP5IF1, G6PC2, LAMP1, BCAM, DSTN, EIF4A2, WARS1, HMGB1, C2orf69, SYBU, FUCA1, MT-ND3, SNRNP70, AARS1, FOXN2, TAPBP, SELENOW, FAM171B, CYSTM1, KIDINS220, PPP1R3C, KCNK16, HTT, PPP2R1A, ACTG1, PRELID3B, FOXP2, SLC35B1, HINT1, MGST3, NDEL1, MMP24OS, SDCBP, BTG2, PBX3, ITM2B, PFKP, AP1AR, FKBP1A, PSMC3, CDC50A, SPON2, ATP6V1E1, PCSK1N, ZSCAN18, COX7A1, LMBRD1, PTPRN2, HTATIP2, RNASEH1, RPL27A, SAR1B, ICA1, GANAB, NACA, EGR1, ANXA5, ACADSB, JKAMP, MFF, BCL6, ACTN1, MORF4L1, ARFGEF1, TIMP2

Column: elife-96713-supp5.xlsx-REPACT_comp-Overlapping_genes_between_DEGAS_and_RePACT
Genes (94): VKORC1, BTG1, PSAP, JUN, ERO1A, CTSD, NPC2, ID1, GRN, SCG2, VGF, PCSK1N, CTSB, PFKP, CITED2, ECE1, LRPAP1, RGS16, BTG2, PBXIP1, PAPSS2, SYNPO, ADM, IGFBP5, BHLHE40, CADM1, TMEM59L, P3H3, FOS, CDC50A, PLOD2, MSN, GABARAPL1, ZNF395, DEPP1, RETREG1, ATP6V0E1, SPP1, GPX3, TMEM176A, TMEM176B, RNF128, CST3, STAT3, LRP10, JUNB, TSPAN3, SIX3, CAMK2B, CXXC5, ATP6AP1, AGT, LSAMP, HSPB1, PLD3, GADD45B, TIMP2, ITM2B, ETS2, GADD45G, FSTL4, GNAS, TPI1, LAPTM4B, CHGA, NDRG1, RPS4X, NUCB1, ABHD12, APLP2, CIB1, VMP1, THBD, PNRC1, SMARCD3, NPDC1, SCARB2, CEBPD, SCN1B, APP, LAMP1, RTN4, PCSK2, CHGB, NENF, LGALS3BP, PAM, ARLN, CD59, SEMA4B, CLSTN1, RASD1, RHOBTB3, PTP4A3

Column: elife-96713-supp5.xlsx-REPACT_comp-Unnamed_2
Genes (25): DSTN, PFKFB2, POLR2L, COX6C, OST4, UQCRQ, ATP5MC1, TUBA4A, SERF2, RPL30, RPL37, RPLP1, ERO1B, TOMM7, RPL31, COA3, TMEM258, NDUFA3, TTR, RPS14, BOLA3, NDUFA1, RPL35, ATP5F1E, COX7B

Column: elife-96713-supp5.xlsx-REPACT_comp-Unnamed_3
Genes (40): RPS4X, PLD3, TPI1, CADM1, TMEM176A, LGALS3BP, SIX3, BTG1, PTPRN, JUNB, CDKN1C, IGFBP5, RHOBTB3, CITED2, SYT7, TMEM37, SPP1, DEPP1, LAPTM4B, PAPSS2, MDH2, RASD1, SIL1, LAMP1, ARLN, PCSK1N, VKORC1, CABP7, TMEM176B, PKM, TSC22D1, DLK1, NENF, CEBPD, RTN4, GRN, NDRG1, CIB1, FOS, NPDC1

Column: elife-96713-supp5.xlsx-REPACT_comp-Genes_uniquely_identified_in_DEGAS_analysis
Genes (116): WNT4, BCL6, COL27A1, CD81, FNIP2, YPEL2, PDGFB, CHD1L, MAP3K5, VWA1, SLC6A6, TGM2, SLC7A5, AMPD2, MXI1, GNS, ASCL1, CD151, IQSEC1, ATP1A1, PLXNB2, ELAPOR1, CDK5R2, DNAJB1, DDR1, INHBA, SERPINA1, SMOC1, C1QL1, SLC30A8, ECEL1, MT-ND3, CDH1, SOCS3, HLA-B, MT-ND5, ZBTB4, SLC29A4, WSB1, ALCAM, VWA5A, KCNK3, C2CD4A, CABP7, MT-ATP8, DLK1, ADAMTSL2, CTSZ, PTPRF, TCERG1L, MAN2A1, SIL1, ACADVL, GNL1, SPON2, SOCS1, HILPDA, CLDN4, IGFBP4, HSPA1B, PTPRN, SEZ6L, DUSP5, RALGDS, NUAK1, FUCA1, CPD, TRIB1, POMC, SF3B2, TNS1, MT-ND6, PTPRN2, EPAS1, DPP6, BACE2, GRM4, SOX9, MYOM1, HLA-A, LDLR, HSPA1A, ALPK3, EDN3, CLSTN3, KCNH2, DIP2C, RASSF4, BMF, SHISAL1, ADA2, SYT7, CDKN1C, VWDE, DGCR2, ACTN1, VOPP1, TMEM163, OBSL1, PRR13, PRSS23, UNC5CL, TBC1D22A, VEGFA, TPP1, MDK, PRSS22, GLCCI1, HLA-E, SOX4, NAV1, C2CD4B, MAN1C1, MCTP2, SLC22A17, PPP1R3C

Column: elife-96713-supp5.xlsx-REPACT_comp-Unnamed_6
Genes (41): SDF2L1, SLC35B1, ANXA5, DDX3Y, HSD17B12, PPP1R1A, CFL1, RPS4Y1, ANXA7, HADH, MGST3, OSTC, REG1A, SH3BGRL3, HSP90AB1, RPS19, CELA3A, PPA1, TMEM14A, TUBB2B, RPL10A, SEC61B, ANAPC13, UNC5D, USP9Y, MPC1, CTRB2, REG1B, COX14, ABHD3, SST, UGDH, CYCS, PRSS2, SCGN, SSR3, IAPP, SLC25A5, HINT1, SNRPG, PEG10

Column: elife-96713-supp5.xlsx-REPACT_comp-Unnamed_7
Genes (98): MATCAP1, ANXA11, SCN1B, TNS1, DDR1, HLA-B, AGT, ATP2A3, MAGED1, ECE1, RPH3AL, MT-ND5, PPT1, OBSL1, MAN1C1, EDN3, PRSS22, LRP10, GABARAPL1, ADAMTSL2, LMO1, WNT4, PPP2R1A, MDK, PPDPF, TPP1, TIMP2, SLC29A4, UBA1, SMARCD3, VWA1, EPAS1, MT-ATP8, CXXC5, C2CD4A, CD151, VGF, C2CD4B, PLXNB2, PEBP1, RASSF4, BTG2, BEX1, CD59, G6PC2, CAMK2B, ATP2C1, PTPRF, PRCP, THBD, PFKP, ECEL1, ITM2B, PGK1, MYOM1, ACLY, ATP1A1, GJD2, MT-ND6, DYNLL1, PPP1R3C, NEUROD1, ELAPOR1, ST14, CHGB, DUT, TMEM163, HLA-E, PCSK2, ADA2, SYNPO, SCG3, PSD, CHGA, ALPK3, HLA-A, LRPAP1, APP, CTSZ, GRM4, TMEM59, UCN3, TCERG1L, C1QL1, STAT3, CTSB, FSTL4, GNAS, PCP4, IQSEC1, PTP4A3, FFAR1, DPP6, TGM2, DIP2C, ZFP36, NUCB1, LDLRAP1

Column: elife-96713-supp5.xlsx-REPACT_comp-Unnamed_8
Genes (75): RPL37, MAPK6, SLC35B1, TRIB3, SLC3A2, REG1A, RPS27, ACTG1, FICD, PSMA3, SSR3, HSPD1, CDR2, LSM10, RPS14, AEN, RRM2B, YRDC, MTHFD2, COQ10B, TMEM41B, RNF4, TIMM17A, DNAJB11, AARS1, SMIM14, EIF5, SEL1L, SDF2L1, PPP1R15A, LURAP1L, CDK2AP2, SESN2, HERPUD1, UGDH, B3GNT5, RPLP1, CYCS, XPOT, RNF181, YKT6, SLC38A2, HSPA13, MT-ND1, OSTC, SRP19, CDV3, ASNS, DERL2, GOT1, WEE1, MANF, ATF4, GNA13, SUCO, TXNRD1, GCLC, ANXA5, PERP, DNAJC25, PSMD10, IFRD1, DPH3, ACTB, DUSP4, CEBPB, DSTN, ARCN1, ZFAND2A, NACA, PITHD1, CEBPG, NR0B1, ARF4, PDIA4
